Paper: PMC9618568 (part 1 of 47)
Source: Rummagene, which extracts columns of genes from supplementary tables. Genes are given as human symbols even where the study used another organism, and not in the table's order.

Column: 41467_2022_34255_MOESM9_ESM.xlsx-PT3-gene
Caption: (Fig. 2b–d). The final snATAC-seq library contained a total of 128,008 peak regions among 50,98**6**  Supplementary Data 6
Genes (2351): CTBP2, SKI, GABRP, NIPSNAP2, PARP4, GPC3, CRYM, GCNT2, DAPK1, DNAJC18, PHLDA3, PPP1R26, ZC3H12D, COL21A1, HSPA12A, CDC42EP1, ADAMTS6, MYOF, EGR3, UQCC1, TFDP1, NFATC2, ARID5A, EFHD1, KCNIP3, FKBP5, TSPAN12, FAT1, PDXDC1, C4orf51, MTHFD1L, OXR1, PLCB2, IP6K3, SVIL, SRGAP1, PKP1, LRFN2, KLF13, DZIP1, MOGAT1, TACR2, STON2, CTDP1, CBX8, MYH14, PRSS12, POLR3H, ASRGL1, ZNF486, MASP1, SEMA4D, TNRC6A, RFWD3, SLC20A2, NBPF3, THY1, GALNT2, MPV17, KIAA1549, PPTC7, ACO1, TCEAL1, DISC1, RCAN1, ETS1, PLEKHG4, PGAP3, GPN1, IRAK2, RHOBTB1, ENKUR, WDR81, NT5DC3, ELN, MTCL3, TM4SF18, AEN, SHANK2, ILKAP, MTSS2, GAS6, QPCT, SYTL3, INTS3, RBM20, LRP2, BDH1, APOBEC3A, TMEM125, LTBP2, OSR2, B3GNT3, CSF1, GGACT, SYNGR1, NAV2, RALGDS, NTM, NUCB1, ZSWIM6, TRIO, AOX1, CDCP1, SARDH, PEA15, TRAF2, MYCN, PRKAG2, SLC13A2, GRB10, RPL37A, CCDC9B, CAVIN3, MAP1LC3C, CMSS1, MCOLN3, NPNT, LDLRAD3, ADAMTSL3, ANAPC1, VAV2, S100A2, GPER1, DHCR24, ADAMTS9, RGL1, TMEM217, KCNJ12, CAMTA1, NOTCH1, HPCAL1, ZNF700, APCS, METTL24, HM13, RAD23A, TMEM106B, AFDN, ZMYND8, SLC29A2, KSR1, PTPRN, NCOA7, CDR2, AGFG2, ABLIM2, SLITRK1, CACNA1C, PPA1, EIF2B5, KCNJ4, MTIF3, TLE1, AGXT2, AHNAK2, TRMU, FOXP2, SLC6A12, TSPAN4, EVPLL, EPN1, MICALL1, SPATA13, TANC1, SLC3A1, IYD, IL6, AAK1, ABCC4, TEX35, ZNF814, AKR1C1, SSC5D, ZNF592, RETREG1, SYNJ1, LRRC4C, SEMA4A, GUCY1A1, EZR, WNK4, MYL10, NCALD, RNF121, SLC34A1, TPCN2, CX3CR1, SYNC, LYPD1, C19orf81, MAD1L1, ENPP5, AKNA, TTC7A, COL8A1, VDR, FOXO3, EPB41L1, SLC35D4, CLDN19, CARD10, ELMO2, FUT6, TNS2, NCS1, CXCL1, RAVER2, DPYSL2, NEU4, CABLES1, FOXS1, SSTR5, NPDC1, SORL1, FHOD3, P2RX7, C11orf86, ST6GALNAC2, SH3RF2, SLC30A2, GAB2, RAB11B, CFAP45, EBF1, RAP1A, ETV5, PEX11G, BAHCC1, DKKL1, UCK2, SLC35F2, FLVCR2, PIP5K1B, TBC1D16, TIRAP, TM9SF4, AKIRIN2, OTOGL, SDK1, HPD, CSNK1A1, PFDN1, CCSER1, RGS3, RAD51D, WIPF1, TMIGD1, ARHGEF5, RASSF4, ROR1, SPIN1, TUBA4A, MARVELD3, GADD45B, SHCBP1, SYPL1, H2BC17, GABRG3, MYO10, GNG7, PDZK1, GGT6, FLNB, PANK1, ARFRP1, SPX, MESP2, SAP30BP, CELF4, SDC3, DAPK3, ZSWIM4, SRSF4, SPAAR, PRKACB, PLEKHA4, EDN1, ELFN2, HNMT, NR4A2, LPAR1, KCNJ16, MFN2, CHST15, DDX56, C1orf210, HORMAD2, SGSM1, TUB, JPH3, NANOS3, MT1F, KIF16B, CCHCR1, CDKL1, PLXDC2, CMTM8, CFAP90, FUOM, ARNT2, FBP1, ITGA2B, HSD17B12, TRPS1, TSC22D3, RRP7A, LCN10, PAX8, RDH5, RHPN2, HK2, MB, CLEC16A, NLGN1, COA1, SRPK1, TRIL, TBC1D7, SCRN1, CDKN1A, ARHGEF2, TRIM71, SLC22A12, NRG1, HHAT, STIMATE-MUSTN1, SCGB1D2, SLC12A7, CRTAC1, BIRC7, ACYP2, PITPNM2, SYT11, BCAR3, RNF122, ZFAT, SLIT2, HAGHL, C11orf52, TRPM3, TNFRSF10B, GPRIN3, WIPF3, ITPK1, TCP11L1, RERE, LRRC20, SQOR, LRRN4, ZNF516, PLSCR1, NFKBIZ, SHC2, LSM4, IHH, MTFMT, FOXP1, DNAJC5B, SSTR1, TACC2, CDK18, KIRREL1, COL28A1, NCKIPSD, EML1, CLIC6, IL1RAP, CTSD, ACSL1, XXYLT1, LARGE1, BTBD16, DUSP8, ZBTB10, FBXO47, IGF1R, GCNT4, CORIN, HS6ST1, EPHA1, UBASH3B, BCAN, MAP7D1, MGLL, SPMIP8, ARHGAP10, PIK3C2B, SORCS3, CMYA5, GFPT2, UNG, ITGB1, ADI1, PWWP2B, ABHD12, DPP4, IFFO2, GRTP1, CERK, KRT8, ASIP, ST3GAL6, ZNRF2, FOXE1, FAIM2, SLC9A3, CASZ1, CYB5A, PGPEP1, COXFA4L3, STK32B, PLCB1, ITGB2, SNX7, PDE8A, PECAM1, TSPAN15, SRCIN1, CRYAB, C9orf50, SHISA5, KLHL14, RUNX2, PDPR, CSDC2, COL4A1, DTX4, GNAI2, GCNT3, CDC14B, COMMD7, SDC4, AKT2, NINJ1, PHLDB2, GTF2F1, ATP6V0A1, ZCCHC24, RAD51B, PLAGL1, GLDC, HIC1, ARHGAP27, GTF3A, SNAP47, SHH, GSTO2, SLC17A5, MBP, PRKCZ, PHGDH, GGH, ELMOD1, PKM, STOML1, SIPA1L3, ZNF689, SSBP3, LEFTY1, THRA, KIF26B, CEACAM1, CTSH, ARFGEF3, TNC, CD160, GPR160, CHMP1A, ZFHX3, LAMA2, SLC25A4, GRHL2, PIK3AP1, PANK4, MPRIP, FGF14, EPB41L5, HDAC4, EFR3A, FRMD3, KCNK5, RNF38, CFL1, FGD2, AHNAK, ST6GAL1, TENM4, IL36R, SLC1A7, MYT1L, GDF5, KCNV1, COL25A1, DERL1, RPS17, MAP3K13, SLC26A9, TPPP, CNBD2, CD82, PRKCA, TRIM38, CALM1, RNF24, CSRP1, SNX22, GTF2IRD2B, BOC, HIPK2, IL10RA, CNTN5, CCDC68, SUN1, R3HDM2, FOXP4, HIVEP2, PTK7, EVA1A, SLC22A13, C19orf12, MARCHF10, KLHL5, CDKN3, DNAJC6, STMN4, TUBB6, SLC51B, SLC22A24, FER1L5, PTPRJ, CPAMD8, SLC7A1, SPG7, RNF43, ID1, ALDOB, ACSS1, B4GALT5, PRDM16, ABCC8, IFI16, NFATC3, MAP3K7CL, KCMF1, H6PD, DSCAML1, NDUFA11, LSM3, TRIM9, ARHGEF39, PTH2R, TXNRD2, EXTL3, SND1, PTGFRN, DNAH14, TCN2, ADCK1, LAMP2, MLH3, NFATC1, SLC39A13, SLC4A1AP, SHROOM3, TACC1, SLC38A1, CPNE7, VAV3, WEE1, ABCC3, NDEL1, NGFR, SYNPO, SNX27, AKAP6, PDZD2, IGSF9, LRRC43, CBLN4, EHD1, SAMD4A, RUNX1, CAMK2B, IL15RA, ITGA5, SRL, SPNS2, TEX2, FA2H, PDIA5, PLEKHO2, KIAA1217, NEO1, BTBD19, NLRP6, TUBB3, ATOH8, SERTAD2, TUBA8, HDDC2, CNKSR3, NSMCE2, NHERF4, HADH, RAB11FIP3, MUC2, PRR7, JPH1, DIXDC1, PRXL2A, CA13, HDAC7, CWH43, ASPHD1, KCNE3, SYNE2, FGFR2, AP1S3, MRPL21, MFNG, POU2AF1, GFRA2, BHLHE40, ZNF439, GAP43, ZNF738, HAO2, PTMA, ATXN7, SLC9A8, BBX, FAM124A, ST14, CDC42EP4, FGFR1, SGK2, ANK3, BMP1, DMRT2, MT1HL1, ZBED3, SNAP25, PTPRE, ERICH1, STAT4, GPC1, GPC6, CIT, MATN1, SMAD7, ARHGEF7, VMP1, DENND1C, CBX7, BCAP29, TK2, DLGAP1, SLC35G1, SLC22A11, ANXA9, BNIP3L, GTF3C1, CPAP, XKR4, TMEM171, BCAR1, QNG1, PPP1R16B, NUP210, MYRF, SPHK1, FBXL16, CEACAM16, ARSI, HOXD1, TMEM265, SCARB1, PRUNE1, ZFP64, LIPH, MACROD1, MAN1A1, MAP3K8, PLEKHF2, MYO5B, AGO2, CCDC196, VCAN, SERPINE1, AEBP1, TMEM234, GLS, MB21D2, DGKH, ABR, GPR137B, SLC38A10, CSTA, EEF1AKMT3, CLN8, HSPA1A, DCAF5, GALNT10, ITGA3, TUBA1C, DMGDH, ADGRG3, PCNX2, KCNIP1, DCPS, ME3, TMEM120B, ACKR3, DDC, PER2, COPB1, CLCF1, IFIT2, CCN6, SETBP1, ELAPOR1, TYRO3, NCKAP5, NFAT5, MICAL3, LMNA, LIMA1, MLXIPL, MEIS2, BCAS1, FAM47E-STBD1, OSBPL10, TNIP2, TPM4, ZC3H12A, STARD10, FAM107B, ADCY5, FCHSD2, ANO6, PLB1, STK11, RAPGEF1, MSRB1, IFNLR1, ADGRB2, AZGP1, ADCY10, NDUFA10, SEMA3D, TIMP2, NRL, LAMC1, RNF186, CLDN24, SLC16A3, ABHD6, SETD7, CFAP100, NFE2L2, GATAD2B, KIFBP, C1orf116, CHN2, ANKRD18B, SEPTIN9, ADGRE5, HBEGF, GLIS3, ALDH1A3, SLC22A6, FAM124B, LIMK1, STPG2, CLMN, FSTL4, RPTOR, KIAA1958, SLC1A3, ENPP3, ZBTB7C, RNF180, ZFP36L1, KLHL31, CCDC89, NFIA, FMNL2, BCL11A, WDFY2, MRLN, TMEM72, OSBPL3, TLL1, PRKAB1, MFSD2A, LPP, SLC25A42, PROS1, SLC5A1, SERPINA1, IL4R, RB1, CCL28, PLCH2, FLNC, RFX2, TP53BP2, CREM, DEPTOR, ANTXR2, ITPR3, AKAP5, AXIN2, LMCD1, MICALL2, FAM20C, CC2D2A, PCSK5, PPL, FOSL1, PIDD1, FOXO4, SPAG9, SQSTM1, TNS3, CNNM2, IL22RA1, FER1L6, CYSLTR2, MYT1, CASR, HRH1, SEMA5B, TNFRSF19, GLI3, BBOX1, SIX2, ADAT2, HUS1, SLC34A2, GJA8, MACF1, ITGB6, RBP5, SMARCA4, SLC9A2, SMCO2, KHK, CHD2, WWC1, LITAF, TTC39A, PNPLA6, IGFBP6, ITGAL, RP1, ANK1, NAMPT, PDK4, ALK, KL, ZC3HC1, DMAP1, KICS2, CKM, MYOM2, EPS8L2, NKAIN4, TRPA1, ZG16B, TRMT61A, MUC1, TEAD1, IFNE, SLC49A3, ETNK2, PIMREG, PRPSAP2, ABLIM1, PRPS1, COL5A1, RTEL1, ELK3, GPR132, CTTNBP2, RINL, ATP13A3, SBSPON, OSMR, C16orf96, DST, SLC43A2, CRIP2, B3GNT2, WNT10A, ATP11A, SEPTIN10, EVPL, GALNT14, HECW1, POLD3, TMEM38B, CDC42SE2, ASB4, SNX3, PTPN9, PLEKHA6, TPCN1, BBC3, ENO1, DLGAP4, PNPLA1, SACK1G, GRHL1, ANKLE2, HPGD, MKNK1, REEP1, MMP14, DOK6, LPAR2, TMEM200A, HIF3A, EPHA2, H3-3B, GLIS1, EYA2, PAQR5, PDXK, TIAM1, REC8, EMB, FABP3, CDKAL1, KCNT2, MYBPC2, CACNA2D3, TUBGCP3, SORD, UBE2H, FOXJ1, ERI2, PCBP3, PLEKHG3, ABHD2, CD83, LARP1, FAM107A, C1orf105, TREH, GALP, TRIM29, GREB1L, BCL3, CHST11, TMEM131L, ARID3A, ARHGEF28, SYNJ2, ALOX5, ADRA2C, RAP1GAP2, SCARA3, FRMD4B, CACNA1G, SLC24A3, CNDP2, MAL2, C9orf72, LTBP4, ENTPD8, NDUFAF6, SLC22A5, BARX2, TPT1, PEPD, TBC1D19, PDE4A, THNSL2, PHYHIP, RBKS, ACOT6, ARHGAP42, LMTK3, SNX10, BCL11B, RAPGEF5, MYEOV, WDR18, SAFB2, CGN, ARK2C, SLC13A3, DSE, ERGIC1, ACOT11, SLC2A1, CCDC182, GGA1, SYPL2, SLC10A2, ABCD2, QRICH2, LRRC8A, STBD1, SHQ1, MYLK2, GPR37, SHMT1, MCF2L2, COL23A1, GRAMD2B, MAP3K5, PDGFB, STK39, KRT80, TRIP10, RREB1, CAMKK1, VIPR2, UBE2J1, MED15, RPS6KA6, LPCAT3, PDP1, PDLIM4, SUSD2, GRB2, DUSP1, CD24, CSRNP1, HSD17B14, DDIT4L, SULT1E1, ATP9A, CCL2, MCM2, APOM, MPZL2, NRP1, C1QTNF8, GUCD1, ZNF136, MOCOS, RPN1, GRHPR, ZNF354A, ZNF787, UCN3, CASP8, NDFIP1, LARS2, KLF9, MTMR12, SEC16B, CSMD1, CCDC40, MAGI1, ADAMTSL1, SALL1, CYP17A1, ADGRL1, ETV3, PRRG1, TTC39B, SLC6A19, ABL1, KCTD8, RNF144B, TMEM229B, HIVEP3, DAB2IP, TMEM181, USP39, GPR15LG, TMCC1, ANGPTL4, FNDC3B, SLC16A13, ZCCHC14, PRICKLE2, ALDH1L1, ZNF496, SH3RF3, ARHGAP26, ITGA1, QDPR, RAP2B, PITPNC1, PRAM1, PHACTR4, MYO9B, TTC32, ELF3, ANPEP, RNF183, RXRA, USP51, ZNF618, MT1G, GALNTL6, IGFBP7, WWP2, CXCL2, C10orf67, MRPL33, SPC24, BAG5, KRT86, ENPP1, SLIT3, BKGD, IL23R, HDAC9, ZEB2, DDIT4, NF2, RASGRF1, VEPH1, LMF1, DACT2, BCL7A, SCN3B, PDZRN3, FAM86B2, TBC1D8B, NFIC, ESPN, OCA2, SLC27A2, FRMD4A, LAPTM4B, TNFAIP2, ALDH7A1, MCC, CCL15, AMBP, EHD2, SLC35H1, TSPAN9, STC2, SSH2, ATP2A2, TENM3, GATA6, BMP7, PLPP3, CCDC149, NPR3, TRABD2B, JCAD, NAV1, PCK2, CTPS1, YPEL2, KCNJ15, MANSC1, BAIAP2, EXD3, GOLGA6B, CDS1, SPIDR, PHKA2, TLE5, DRC11, UPP2, CALML3, PDGFRB, KEAP1, TSPAN14, STK40, RORC, MAST4, KIAA1614, GLI4, NEDD4L, EEA1, P2RY2, SPARC, S100A14, ARMH3, RCBTB1, EDEM1, LOXL2, SLC66A2, ASTN2, BCL2, CNGB1, KLF10, FGFR3, AOPEP, ABCC1, MYO18A, KHDRBS2, DENND1A, MTARC2, IFT74, SH3BP4, THADA, NEURL1B, DTYMK, TMT1A, TRABD2A, KCNK15, TMPRSS2, MERTK, SGCA, MST1, IVD, S100A10, IGFBP4, UEVLD, FGF1, UMODL1, SLC41A1, KIFC3, PROZ, ATN1, LRP1, BNC2, ADGRF1, TRPM1, CRYL1, PLAU, SOWAHB, MORN1, TUBB2A, FHL2, DLG5, PSMB9, TRAF3IP2, CROCC, TTC7B, CELF5, IGF2R, LSM12, AADACL4, COL4A2, BBS12, RNASE7, SPAG17, SSBP4, EDIL3, PPARA, IFT88, CAMK1D, CADM4, PTPN14, CX3CL1, P3H2, TBX15, SLC51A, PLTP, PDE10A, CHST13, SPON1, TNIP1, TVP23A, ADAMTS10, CDHR5, GLIPR2, MALL, FANCC, MAN2A1, FREM2, NT5DC4, ANXA6, TLE3, TMEM179, PHYH, WDFY3, G6PC1, DAP, SLC47A1, METTL27, FOSL2, TTLL9, PLEKHM3, INO80C, ADD1, TGFB1I1, GYPC, PRDM14, HLA-A, FABP6, BICDL1, ST6GALNAC4, TMC1, PSAP, CELSR3, UNC13C, TGM2, TOX3, SLC25A37, UVSSA, DNM1, CXCR5, HERC1, TMEM252, TASOR2, SLC45A1, RIPOR1, HOOK2, NMT1, MTCL1, PTPN1, GET1, ADAMTSL4, DBNDD2, SH3TC2, TXNDC8, TBC1D22A, SPAG5, KLF4, TIGD3, SAMD11, FGGY, ASAP2, AKAP13, NR1H2, SORBS2, BOP1, QRFPR, KCNN2, TGFBI, SLC25A25, ANKRD11, ARHGEF19, PLCE1, RTKN, VSTM5, VGLL4, KLF6, MMP20, MRO, ACOT7, VEGFA, STARD5, CACNA1D, TAF4, SIM1, ST3GAL1, MYH7, SERPINH1, PDGFA, COBL, IFITM1, XKR6, KLF15, PLEKHA7, CRB2, TMEM184B, CAB39L, OSBPL6, TRAM1L1, TMCC2, RAP1GAP, DRAP1, ADCY2, TCF7L2, NIFK, RBFOX2, TNFRSF12A, SMAD6, PSPH, ADAMTS2, GDF7, PDE3A, KANK1, SEC61B, TMEM176B, AP2B1, FMO4, CCDC93, TXN2, ISG20, ITIH5, DOCK1, GNG12, CUEDC1, MYO7B, NCOR2, STOX2, ASPSCR1, SH3PXD2B, PAQR7, EMP3, FAHD1, EPCIP, PRLR, CDCA4, CMTM3, CRTC1, LDLR, CLCN4, SLC16A5, TCF20, GATA2, NNMT, TMEM163, HNF1B, SNX19, PCCA, UGT2B7, POU5F1, CLDN14, FBLIM1, SLC7A2, ASB13, SLC13A1, PAM16, RPS14, EGFR, VTCN1, BRD4, ZNF709, NFIB, PLD1, TMEM121, ARHGAP22, ARMC2, SSR1, B4GALT1, SCD5, ENTPD2, CUX1, GFAP, TM4SF1, TGFBR3, C1orf21, C1QTNF5, MGAT4A, TNFSF4, CHSY1, ITGB3, GRAMD4, KLHL25, SERTAD4, CELSR1, LHFPL2, CYGB, AKR1A1, CAMSAP3, ZNF608, CORO2B, CDH9, GSTP1, PPP1R18, OVOL1, PTPN7, RERG, PALLD, BANF2, SFXN4, EGLN1, COL22A1, ZNF250, SLC16A12, TACSTD2, ADAM12, GEM, NEK6, PBX1, ALDH1A1, TFPI2, LIPC, AMN, SORCS2, TJP2, SUGCT, NBEA, ECHDC3, JAK1, PTH1R, ARPP21, BAG3, UTP25, PLEKHG6, NINJ2, LMO7, WBP1L, JHY, PYGL, CDX1, CRYBB3, OTUD7B, TICAM1, IGF2BP1, BCL2L1, TAL2, FGF18, LTO1, SAMD14, GADD45A, TJP3, GRK5, KRT18, ATP7B, TRAPPC9, SDC1, FBXO17, CACNA1A, LGALS3, PLCH1, AGXT, KRT19, RALGPS1, CDK20, TMEM106A, LHX1, IBTK, HNF4A, ETV6, ROBO1, SH3RF1, MAN1C1, AGMAT, ANKRD33B, RALB, CBX1, SCD, PGAP4, VARS2, PPARGC1B, ALPK3, UBOX5, LDLRAD4, SEZ6, SMAD3, RAB11FIP5, GPAT3, IP6K2, S100A6, PPFIBP1, ZNF596, NINL, PUM3, SIL1, NPIPB15, MAPK14, WLS, MET, LYPD8, SORBS1, CHAF1B, PRKAR1B, FLOT1, DHDH, ENPP6, TEX14, TRAPPC10, AMOTL2, SLCO4A1, SLC7A9, RTN4RL1, SOBP, GJB1, MYRIP, AFAP1, TMEM91, LCN8, SLC22A2, PHF19, DAB1, MICAL2, GTF2IRD1, ST7, ZNF708, AHDC1, PLEKHA2, SYDE2, PLCXD2, SLCO3A1, SHISA9, DPP10, GRK3, CHST3, PLA2G12B, DHRSX, UBAP1L, IFNAR1, LIFR, NTNG2, CD99, SETD3, CHRNA4, MYOM3, MAML2, TINAGL1, CAMP, USP31, PTP4A3, SLC25A48, EFHC1, YWHAZ, ELF4, ANKRD63, MCFD2, CRISPLD2, PFKP, SLC61A1, DUSP5, NDUFV2, VWF, STOX1, MPZL1, ACMSD, KAZN, AUTS2, ALDH8A1, NEDD9, SLC19A1, UBE2E2, ZNF34, CALD1, ANKRD46, JUND, COL12A1, MAML3, CCDC88C, SEC14L1, TTLL5, PTPRF, EFNA5, STK24, LIF, FAM234B, RASGEF1A, SOWAHA, TPBG, ZYG11A, PHYHIPL, FTO, SPATA12, IRX3, VPS37D, NRARP, CXCL14, FUT3, HNF1A, SCP2, BCAT2, PLPP4, FHIT, PXDN, AVPR1A, NSUN7, LRRC7, VGF, TLCD5, LATS2, KAT2B, CSNK1G2, OPCML, BIN3, TYK2, VPS13D, MOB3B, ANP32A, ZNF391, B3GAT2, CCRL2, PLIN3, POLR1A, PPP3CA, WDR86, SLC6A6, TGFA, GPR37L1, ARC, RPS6KA5, KMO, ZP3, RUBCN, MED4, RORA, MYH9, IRF8, TTC9, SMARCE1, ST6GALNAC6, ETS2, NGEF, SPMIP2, CTSB, QSOX1, XCL1, HSPB8, MT1X, VSNL1, TRAP1, ASB2, TBC1D4, PRAG1, PTPRM, SLC35F4, MPST, INO80D, KDM4B, BACE2, SLCO4C1, ZNF69, PEBP4, ADAMTS16, SYTL2, CCDC200, COL19A1, SPON2, MRAS, SYN3, SLC39A14, CCDC28B, MINK1, SLC17A1, MAF, PRAP1, NFIX, FILIP1L, TMEM17, SOD2, PACSIN2, TRIM55, PLXNA4, PRKCH, AGMO, SMARCD3, CCNY, RAB3IL1, ARL3, PSMA6, PSD3, DGKE, MT1A, MTHFD2L, PRPF18, BCORL1, ZBTB16, BACH2, KIAA1671, ATP6V1G1, NOD1, FCAMR, SNCA, BICC1, HS1BP3, TRMT44, PLGLB1, ANXA5, RGS12, SULT2B1, CDH4, CHPF2, DBH, RAI1, PKHD1, CD9, UGT2A3, SNX9, LOXL1, DOCK8, KIF24, BCL2L12, ZNF438, ITGB5, TLN2, CEP85, TOLLIP, TECR, CYP4A11, NPAS2, PNPLA3, CMTM7, TENM2, ARHGEF10, AXL, IL4I1, SLC22A3, CLSTN1, TXNL4A, JAKMIP1, GNL1, ARHGEF3, PLAUR, ARRDC2, EDN2, ZNF532, TNFRSF21, TSC22D2, PMEPA1, KSR2, GALNT16, DIO1, GABRR2, TAGLN2, TFEC, ANXA11, GSS, ACADL, COL1A1, EIF4E2, AHCY, SLC16A7, PALM, VAC14, TOR4A, MAP4K3, AGT, RMND5A, SPECC1L, SNTA1, LMX1A, FIBCD1, MGMT, GLYATL1, PGBD5, EHMT1, SLC37A1, KLHL23, DAW1, COL4A3, BIN1, RIPOR3, LRCH1, PKD2, PLSCR4, NCK2, UST, EML5, CCDC8, KBTBD11, UGT1A7, LGALS1, ADAMTS14, PDLIM2, PANK2, LBR, KRT7, TMEM98, MYADM, ESRRG, SUSD3, TOM1L2, EPHB1, GALNT18, PUDP, TSPAN18, ATXN1, SCAMP2, DNAJC7, NXN, TPM1, CDCA7L, GDA, ID3, SNTG2, GSN, RBPMS, SLC48A1, ANKRD29, CHFR, PTPRD, SLC7A7, MED6, MCUB, PLCD1, WASF2, ELL, EPB41L4A, ADORA1, AMIGO2, COTL1, GMDS, PXYLP1, FAAH, FNIP2, RMDN2, SLC5A11, ENTPD5, INCA1, ITPR1, GFPT1, VPS37B, KLHL29, NUDT2, TNS1, CAMK2N1, PRKN, TUBD1, SMIM20, NEURL3, STARD8, ABO, LRP5, GRB7, LMO1, SLC1A1, KRT20, MIOX, ZMIZ1, KCNMA1, CARTPT, FTH1, CD164, SPTBN5, TRIM46, SLC25A20, PIK3CB, SIRPB2, CAPN12, SLC6A9, ARL4C, RBM47, CDH23, SH2D6, GGA2, TACC3, HSF1, ENDOD1, KCNH7, RHOU, CEP295NL, BCR, TWF2, AGK, CYRIB, CAPN15, PCK1, PXDC1, EML6, LPIN1, RFX8, AK4, PCDHGC3, ADGRV1, CPEB4, CARS1, PKNOX2, ACSM5, DHX37, CAPN3, FAM174B, WDR1, PDE9A, FMN1, TTC38, RASGRP1, SLC23A3, ARHGEF16, IPCEF1, C14orf132, EIF2AK4, MSRA, SLC16A9, CCDC97, TMEM191B, SLC30A4, ZMAT1, CRYAA, RAB31, APOLD1, GRIK4, HSPG2, GADD45G, PNKP, EXOC3L4, CACNA1H, ITGAE, ZNF385A, EMP1, RARA, CES4A, PALM3, DIP2C, AQP5, SPTB, CD37, SLC7A5, PLD6, MAST3, CLEC11A, EIF4EBP1, ENAH, CORO1C, GFRA1, SYCE1L, PPARGC1A, NET1, TMEM233, PLLP, GAMT, TTBK1, SLC60A1, ALDH1A2, TUBA1A, CCDC85C, PRDM9, CRACDL, MAP1LC3B2, CLDN16, GSE1, UBALD2, RAB3C, OLIG1, HAUS7, SERPING1, PDE4D, CNOT12, C6orf132, CCND2, LONRF2, ACTB, DPEP1, CDH6, PADI1, PRUNE2, MLEC, PC, CARMIL3, KCNS3, NRBP2, ADGRA3, STAP2, PAPPA, POR, CHD9, ACO2, SLC25A10, OPA1, FAM3D, CSNK1E, ZNRF3, PHLDB1, COBLL1, BEX4, DAZAP1, SPI1, RFC3, LCN2, IFNAR2, GPT, NIBAN2, IQSEC3, TAF8, GPR78, TOM1, RNF182, PPFIBP2, RGS7BP, SOX13, PEX11A, GPCPD1, GRIA4, ADAM7, MYMK, ADGRG6, SH3BP5L, ADAMTS15, TSPAN8, SLC39A4, VSIG10, CTSL, ABLIM3, CAPN2, VANGL1, TNXB, MAOB, INAVA, OR1M1, PPCDC, C1S, FRMD1, MUC3A, CYP3A43, CATIP, HMGCR, ZHX2, MYO1B, SSPN, ADAP1, NCOA4, CHLSN, GARRE1, ALPK2, ANXA2, FYN, ID2, NDRG1, EVC, SNX29, SLC6A13, FAM151A, ZFPM1, SUSD1, SH2D3A, MRTFA, TMEM120A, ALDH2, PSORS1C1, ARHGEF10L, MAOA, TMEM44, UBR4, SLC22A4, VIPR1, CXCL12, KLHL36, MAT2A, GGT1, SMOX, HERC3, HAAO, DNAJC16, TRIM37, SIGIRR, PLA2G6, KLHL30, SHISAL2A, ABCA2, CYP27C1, SLC37A3, AGPAT3, ADGRG1, APP, TNFRSF1A, EFNB1, RIDA, PTPA, IL15, NAE1, IER3, RFTN1, ITGA6, UBTD1, SCMH1, CTNNA1, PDLIM7, ITGA9, AVPR1B, NRDE2, ACSF2, SLC16A10, TTC28, ATXN1L, LAMC2, LMTK2, SCRN2, ACTN1, ITSN1, C17orf67, DOCK2, POLR2F, TRIM31, AGRN, ABTB2, ERRFI1, LY6E, GALNT12, SDK2, FBXL2, RABIF, MYO7A, QTRT1, SLC25A33, C2CD2, CYSTM1, ALMS1, FARP1, WSB1, WAPL, STOML3, CYFIP2, ZFP36L2, DHRS3, MAPK12, PAX5, UGT8, DNAAF9, VXN, USP30, MED9, ECE1, MARCKSL1, ERVMER34-1, ALPL, PAPLN, SLC39A5, NDUFB4, BRINP1, AXIN1, RNF212, CREB5, PTPRG, IKZF4, BAMBI, ADAMTS13, MCM5, ISCU, ATP8A2, FBLN5, P4HA2, KCNQ1, BCL2L10, DLEC1, RIPK4, SCAMP4, RRBP1, CALCB, MRPS6, MTSS1, SLC4A4, TRPM8, COPZ2, CPA5, HOGA1, CAPN5, PPFIA1, FGD4, B3GNT9, TMEM132E, RANGAP1, CLXN, ZNF362, GPR3, BTBD9, TAPT1, LRRC75B, SLC5A10, KCNH6, XPC, HAVCR1, CGNL1, GRAMD1A, ITCH, ACTG1, OSBPL1A, FAM110B, PPP1R3B, LPIN2, ZBTB8B, EPS8L1, PARM1, METTL9, RNF39, ACE, LEMD1, CYP46A1, OTUD3, SCGB1A1, MYL4, HROB, SLC45A4, PRKCE, CCDC83, ZBTB47, UGT3A1, MGRN1, TFEB, CCDC57, CAP2, ARID1B, PARP10, RASA3, SPN, FBXO34, KCNB1, SSH1, CMIP, THBD, ZNF433, FTCDNL1, TPRKB, SDC2, DENND2D, ADRA1B, TMEM26, PEX26, TUBB2B, ERCC4, FREM1, FTCD, SLC5A9, TMEM243, TMCO4, GPR146, CUBN, SERPINF2, MFSD1, GSDME, ABCD3, LHX4, PAG1, DBN1, PRR5, COL16A1, STEAP1B, PROSER2, KCTD1, RGS17, FSCN1, ANK2, AKAP19, CDC42BPA, GALE, SERP2, SPRY4, SLMAP, PACC1, GNA12, IFT81, MFHAS1, RUNDC3B, TRPV4, CAMK2D, CYP27A1, ASCL2, GRAMD2A, CCDC180, XPNPEP1, GLYAT, AMBRA1, GPIHBP1, MME, THBS2, FAM131C, DNAJB12, TMEM174, BEND5, BEST3, PLEC, CAT, SMAD9, NECTIN1, SMARCA5, MACC1, C8A, MPP1, ASXL3, ADAP2, RHEX, TRIM35, ARL4D, CP, CFLAR, CAMK2G, HLF, WNT9B, PPP1R14C, PLEKHH1, MOGAT3, MPG
